Source: Rummagene, which extracts columns of genes from supplementary tables. Genes are given as human symbols even where the study used another organism, and not in the table's order.

Genes (435): CHEK1, ELOB, LIN37, SCFD2, CLN8, THNSL2, RPS28, PCNP, EPDR1, KIAA1191, KCTD5, NUTF2, CLDN7, AMD1, PIEZO2, CLCN1, RAB40C, SEC24C, TMEM41A, C10orf143, MAGOHB, ZDHHC16, PCGF5, ARMCX6, AKR1C2, LUZP2, APEX2, SLC25A37, MTAP, BCL6B, MIX23, RBBP8, HNRNPUL1, MRPL50, LYPLA1, NMNAT3, NDUFAB1, PAM16, GPC6, IST1, ATMIN, ACBD5, RPS27L, SRP9, CFAP68, SNRPG, RPL15, LSM4, SLC38A6, UFC1, RPS15A, PSMA6, CDK2, CDK3, ZNF304, APOOL, MAGOH, RPL23A, PGAM1, KIF23, KCTD10, RNF126, WRNIP1, TENM3, RPL36A-HNRNPH2, CRK, TMEM223, PPP3CB, RABGAP1L, KNOP1, NEMP2, LARP1B, CCDC12, PWWP2A, NIPSNAP2, N4BP2L1, HAUS3, HIGD1A, PSMD8, TIMM17A, CCL4, FGF13, TCEAL8, CHN1, RGS3, NRXN1, XRN1, COL21A1, TPGS2, MDK, VDAC2, ZMYND8, PHKB, GNPNAT1, CDK1, BANF1, GAS7, C15orf40, CCDC43, TRAPPC13, AMMECR1L, TRIT1, FBRSL1, SCOC, NUMB, SNAPC3, LRPPRC, SKA1, SLC35E2B, ZC3H4, RPL4, ZCCHC8, APBA3, RPL31, UBE2E3, ADGRF5, METTL5, CS, PSMG4, CETN2, RAD23B, SOCS3, DHX8, CEP76, DCTPP1, ANKZF1, SKIC3, HTRA1, GPBP1L1, BABAM1, WDR83OS, LDHA, PEG3, ORMDL1, TACC2, PRKAG1, UBA3, EIF2AK2, SNRPD2, N4BP1, TSEN15, NDUFA2, MAPRE1, NPTX1, SYNJ2BP, PIGF, YBX1, DERL2, NUDT7, DUSP18, SPCS2, GABPA, USP33, YWHAG, IDI1, HOOK3, BTG3, RWDD1, TMX2, HPS5, CISD3, PFDN6, TMSB4X, FRG1, NEK8, MBD3, FBXO17, RPL21, MAL, CDR2, CCNB3, IL18BP, PTS, PPT2, HPRT1, TMEM208, AP1AR, OGT, SEC23A, SUGP1, KLF4, MYADM, MOGAT2, ENOPH1, ZFAND6, RPL18, APEX1, STAU2, MS4A7, AKIRIN2, PTPRH, DEK, WRAP53, AKAP11, DSE, STPG4, FAXC, HNRNPA2B1, CLCA4, MYL12A, B4GALT4, CLIP2, SPIRE1, PDE12, DENR, SLC33A1, WEE1, C18orf21, YARS2, MYLIP, EEF1A1, QTGAL, SAXO6, UQCRFS1, SZRD1, COPS4, GPM6B, MGME1, ENAH, CMPK1, VKORC1, OSTC, TIAL1, EIF3M, CASK, PSMA1, C11orf98, GPT, SPR, BLMH, UPF2, SMS, KMT2B, MRPL33, DNAJB6, PDZD8, TMCC3, SMG5, TINF2, JPT1, KLHL7, HAUS7, STK17A, CSRP2, COL6A1, EEF1G, FAM204A, PITX1, CMTM7, WNT5B, NAA50, PLTP, RPL13, UBL5, RPL38, BRD8, PITPNB, ISOC1, RPS8, CCNYL1, SYPL1, SSU72, OCEL1, BANK1, CD36, GINS1, RPL28, TAF10, ADAMTS8, DUS3L, COG1, NFU1, DMPK, FBXO28, NR1H2, PTPN21, SPATS2, MRPS21, SERF2, MAP3K21, MYH7B, ENY2, TOMM20, CAND1, RAVER2, HNRNPL, VPS13A, NSF, RPS3, GTPBP10, RPL24, SUMO3, POLB, INSIG2, SYTL2, SRM, PLCG2, TCHP, TARDBP, PSME2, TOP1, NT5C3A, DIAPH1, ELP1, SMIM15, ARHGAP45, ZNF296, CD164, PDHA1, RPS25, ORMDL2, PLPP2, PRRG1, SEPHS1, ST13, KLHL41, CIB2, CFAP410, VDAC1, NSA2, MRC2, XIAP, CDH6, MSRB2, TMEM59L, RAB3C, B4GALT3, ALPK1, CRCP, SNRPB, NDUFB5, CD2AP, LUC7L3, PRC1, SH3TC1, RFT1, PGLS, GPS2, CYBB, SCYL1, PRDM2, TRIM47, AK3, PER1, KIF1A, GCNT2, CDK5RAP2, SNRNP70, C1QBP, SF3B4, ABRACL, SDAD1, LRRFIP1, RPL29, VBP1, UHRF2, NARS2, PAPOLA, SPNS2, HSP90B1, FER, EIF3G, MRPL15, PINX1, HYAL3, DPPA2, VAV3, EIF2B1, SOCS6, RNFT1, LPAR1, FHL1, DCTN4, VPS37A, TMEM106C, CIBAR1, POT1, UBALD1, APH1B, PRR13, CDYL, CYP4F8, OSBPL7, AARS1, SHF, FMC1-LUC7L2, ATP6V0E1, LTBP3, NDUFA5, SLAMF6, ACTR3, SAMD4B, PNO1, PRDX1, RBIS, IER3IP1, PPP1R14D, PLPBP, IDH1, PA2G4, RPS6KB1, SDS, FAM111A, RNF11, B3GALNT1, NDUFB3, TTC1, ATPAF1, NUGGC, COL4A6, LAIR1, PTPN2, RNF220, SELENON, RPL19, RSRC1, FAM13A, FUBP1, PSMD4, LLPH, TMEM183A, FOXP1, RBM25, COX20, MCAM, GABPB2, OLFM2, ENTPD4, COPS8, GIMAP4, TRIOBP, ARF1, PSMA5, RPS2, MRFAP1
Column: Table_1.xlsx-Supplementary_table_3_colon-gProfiler_converted_name
Caption: and 416 (jejunum) out of 1332 of these unknown IDs attaining gene annotation ( **Supplementary Table 3**)  Click here for additional data file

Genes (415): CDK2, POLB, GABPA, CCNB3, PDZD8, NPTX1, SCYL1, PITPNB, CRK, COG1, RNF220, VDAC2, CLIP2, SRM, PWWP2A, SRP9, BANK1, KMT2B, ANKZF1, DCTN4, RPS15A, TPGS2, TAF10, LRRFIP1, TRIT1, IDI1, DENR, RBIS, COPS4, PCNP, NR1H2, HPRT1, APEX2, KLHL41, RPS8, RPL24, HAUS7, RPL13, SERF2, WRAP53, ORMDL1, ZFAND6, CCDC43, VBP1, ARF1, C1QBP, NUGGC, RPS25, DNAJB6, N4BP1, SUGP1, ATPAF1, CHEK1, SZRD1, RPL23A, CD36, KLF4, PHKB, RPL36A-HNRNPH2, SPIRE1, MBD3, ZDHHC16, GABPB2, GPC6, APEX1, MME, UBL5, BLMH, PSMA1, FRG1, SLAMF6, AADAC, LPAR1, DIAPH1, RPL19, SNRPD2, JPT1, KCTD10, TRIOBP, UPF2, CDK1, PEG3, CDR2, UBE2E3, SF3B4, SDAD1, NMNAT3, FHL1, ENTPD4, SPATS2, PPT2, PLPBP, RPL28, MOGAT2, SMG5, RPL38, MCAM, SNRPB, INSIG2, TTC1, TOP1, HAUS3, NEMP2, XIAP, YARS2, HTRA1, VDAC1, SAXO6, NAA50, ATMIN, WEE1, AARS1, PSMG4, ISOC1, NUTF2, LIN37, YWHAG, MRFAP1, C18orf21, OSBPL7, ZCCHC8, C10orf143, CLDN7, PA2G4, STAU2, IER3IP1, MAPRE1, EEF1G, SMS, SEC24C, GAS7, RNF11, CFAP68, SKIC3, CMPK1, PTPN21, PAM16, MRPS21, RBM25, BANF1, KLHL7, ORMDL2, VPS37A, WIPF3, MS4A7, B3GALNT1, DUS3L, PSME2, SLC35E2B, HSP90B1, ACBD5, FAM13A, LYPLA1, FRAT2, HOOK3, NDUFAB1, PINX1, FOXP1, PRKAG1, ELOB, PLPP2, AK3, DUSP18, SYPL1, HNRNPUL1, SPR, SELENON, COL6A1, PRC1, EIF2B1, NDUFB3, C11orf98, LRPPRC, RPS3, UQCRFS1, RFT1, HYAL3, RPL29, CS, APOOL, CDYL, KIAA1191, STPG4, SYTL2, GPBP1L1, ACTR3, GPS2, PDE12, GPM6B, ADGRF5, MAGOH, HPS5, PSMA6, UHRF2, XRN1, TMEM223, PRDM2, PPP3CB, NARS2, MAGOHB, ST13, SLC25A37, RPL15, CSRP2, LARP1B, CYP4F8, ENY2, RPS6KB1, MSRB2, TARDBP, MRC2, OSTC, PIGF, OCEL1, FBXO17, ZNF296, TOMM20, METTL5, TIAL1, CCDC12, MGME1, QTGAL, MS4A10, SAMD4B, CFAP410, PLTP, RAVER2, PTPN2, SEPHS1, ENAH, EEF1A1, SNRPG, LLPH, PLCG2, UBALD1, RBBP8, MIX23, NSF, GIMAP4, TCHP, KNOP1, ABRACL, ENOPH1, PTS, COL4A6, SMIM15, DCTPP1, TIMM17A, RNFT1, SH3TC1, SUMO3, BCL6B, NDUFA2, MYADM, SYNJ2BP, NIPSNAP2, RABGAP1L, DMPK, CLCA4, B4GALT3, AKAP11, PPP1R14D, MYL12A, PCGF5, GNPNAT1, MRPL15, PAPOLA, GTPBP10, THNSL2, FAM204A, TSEN15, ZC3H4, GPT, COPS8, PRR13, LUC7L3, EIF3G, PSMA5, IL18BP, RPL21, VAV3, AP1AR, NFU1, VKORC1, MYLIP, FMC1-LUC7L2, DHX8, EPDR1, PGLS, LAIR1, TMCC3, BTG3, RPS27L, RWDD1, SKA1, PITX1, LTBP3, SPCS2, CEP76, SPNS2, EIF2AK2, CLN8, DERL2, RAB40C, RPS28, PFDN6, APBA3, UBA3, ALPK1, WDR83OS, SSU72, STK17A, MTAP, HNRNPL, CCNYL1, CD2AP, PRDX1, TMEM208, NSA2, NUMB, KIF23, FUBP1, AMMECR1L, LSM4, AKR1C2, FAXC, SOCS6, RPS2, FAM111A, VPS13A, LDHA, ELP1, FER, BABAM1, CCL4, AKIRIN2, BRD8, NDUFA5, TMSB4X, FBRSL1, PNO1, DSE, IDH1, CRCP, CDH6, MRPL50, USP33, PTPRH, ARHGAP45, ZMYND8, HNRNPA2B1, MRPL33, CDK3, PSMD4, N4BP2L1, TMEM183A, C15orf40, IST1, PER1, CETN2, DEK, SOCS3, ATP6V0E1, MAP3K21, NEK8, RPL18, TRIM47, POT1, SLC33A1, NUDT7, CLCN1, TRAPPC13, HIGD1A, MDK, TMX2, RNF126, NT5C3A, OGT, RPL31, TCEAL8, EIF3M, GCNT2, SCOC, CAND1, TMEM41A, KCTD5, GINS1, SNRNP70, WRNIP1, COX20, SCFD2, RGS3, FBXO28, SNAPC3, PGAM1, PDHA1, RSRC1, AMD1, RPL4, UFC1, CD164, SEC23A, CMTM7, PSMD8, SDS, TINF2, MYH7B, YBX1, CISD3, CASK, RAD23B, APH1B, NDUFB5, SLC38A6, TMEM106C
Column: Table_1.xlsx-Supplementary_table_3_jejunum-gProfiler_converted_name
Caption: and 416 (jejunum) out of 1332 of these unknown IDs attaining gene annotation ( **Supplementary Table 3**)  Click here for additional data file

Paper: PMC10248722
